Source: Rummagene, which extracts columns of genes from supplementary tables. Genes are given as human symbols even where the study used another organism, and not in the table's order.

Genes (325): ACP5, ACSL1, ADA, AIF1, ANXA1, ANXA5, AP1S2, APRT, AQP9, ARHGDIB, ATP13A3, ATP5F1D, ATP5MC2, ATP5MC3, ATP5MF, BASP1, BCL2A1, BLVRB, C1orf122, C1orf162, C5AR1, CALM2, CAPG, CCL2, CCL20, CCL3, CCL3L1, CCL3L3, CCL4, CCL4L1, CCL4L2, CCL7, CCL8, CD14, CD163, CD300E, CD36, CD4, CD44, CD48, CD59, CD63, CD74, CD82, CEBPB, CLEC10A, CLEC4E, CLEC7A, CLIC1, COMMD6, COTL1, COX5B, COX7B, COXFA4L3, CPVL, CSF3, CST3, CSTB, CTSB, CTSH, CTSL, CTSS, CXCL1, CXCL2, CXCL3, CXCL5, CXCL6, CXCL8, CYBB, CYP1B1, CYSTM1, DNAJC3, EBI3, EGR1, EREG, FAU, FCER1G, FCGRT, FCN1, FGL2, FN1, FOS, FPR1, FPR3, FTH1, FTL, FUCA1, G0S2, GAPDH, GAPT, GK, GLIPR1, GLRX, GLUL, GNG11, GPNMB, GPR84, GPX1, GRN, GSTO1, GSTP1, H2AC18, HAS1, HCK, HCST, HIF1A, HLA-DMA, HLA-DMB, HLA-DPA1, HLA-DPB1, HLA-DQA1, HLA-DQB1, HLA-DRA, HLA-DRB1, HLA-DRB5, HLA-E, HMOX1, HNMT, IDO1, IER2, IER3, IFI30, IL10, IL1A, IL1B, IL1RN, IL24, IL2RA, IL6, IL7R, ITGB1, ITGB8, ITM2B, JAML, JUNB, KTN1, KYNU, LGALS1, LILRA3, LILRB1, LILRB4, LSP1, LST1, LY86, LYN, LYZ, MAP1LC3A, MAP3K4, MARCKS, MCEMP1, METTL9, MGST3, MMP14, MMP9, MNDA, MPEG1, MRPS6, MS4A6A, MT1E, MT1F, MT1G, MT1H, MT1M, MT1X, MT2A, MUCL1, MXD1, MYL12A, MYL6, NAMPT, NBEAL1, NDUFB2, NFKBIA, NFXL1, NINJ1, NKG7, PDE4DIP, PFDN5, PFKFB3, PGD, PHPT1, PID1, PILRA, PLA2G7, PLAC8, PLAUR, PLIN2, PLP2, PLSCR1, POLR2L, PPBP, PSAP, PTGES, PTGS2, PTMA, PYCARD, RAB13, RAC2, RETN, RNASE1, RNASE6, RPL10, RPL10A, RPL11, RPL12, RPL13, RPL13A, RPL14, RPL15, RPL17, RPL18, RPL18A, RPL19, RPL21, RPL22, RPL23, RPL23A, RPL24, RPL26, RPL27, RPL27A, RPL28, RPL29, RPL30, RPL31, RPL32, RPL34, RPL35, RPL35A, RPL36, RPL36A, RPL37, RPL37A, RPL38, RPL39, RPL41, RPL5, RPL6, RPL7, RPL7A, RPL8, RPL9, RPLP0, RPLP1, RPLP2, RPS10, RPS11, RPS12, RPS13, RPS14, RPS15, RPS15A, RPS16, RPS18, RPS19, RPS2, RPS21, RPS23, RPS24, RPS25, RPS27, RPS27A, RPS28, RPS29, RPS3, RPS3A, RPS4X, RPS5, RPS6, RPS7, RPS8, RPSA, RPSA2, S100A10, S100A11, S100A12, S100A4, S100A6, S100A8, S100A9, SAMHD1, SAMSN1, SAT1, SDC2, SEC62, SELENOS, SERF2, SERPINA1, SERPINB2, SERPINB7, SLC11A1, SLC25A37, SLC25A6, SLC7A11, SOCS3, SOD2, SRGN, SSR4, STAB1, TALDO1, TGFBI, TIMP1, TMEM50A, TMSB4X, TNFAIP6, TNFRSF1B, TNIP1, TNIP3, TREM1, TXN, TXNIP, TYROBP, UBA52, UCP2, UPP1, UQCRQ, VAMP8, VCAN, VIM, VMO1, WDR74, WTAP, YBX1, ZFP36L1, ZFP36L2
Column: Table_7.XLSX-Monocyte_State_Genes-gene
Caption: 47 genes uniquely induced in these states, respectively, compared to baseline (Supplementary Figures 4C,D, **Supplementary Table 7**)  Click here for additional data file

Genes (55): C5AR1, CAPG, CCL7, CCL8, CD163, CD300E, CD82, CLEC4E, CLIC1, CTSB, CTSH, CXCL5, CYP1B1, CYSTM1, FPR1, GK, GLUL, HCK, IL7R, LGALS1, LILRB1, LILRB4, MCEMP1, MGST3, MMP9, MRPS6, MT1F, MT1H, MT1M, MT1X, MXD1, MYL12A, MYL6, NINJ1, NKG7, PDE4DIP, PGD, PLA2G7, PLSCR1, PPBP, RETN, S100A10, S100A12, S100A8, S100A9, SAMSN1, SEC62, SLC11A1, SLC7A11, TALDO1, TMEM50A, TREM1, UCP2, VCAN, VIM
Column: Table_7.XLSX-LPS_2_Genes-MT1G
Caption: 47 genes uniquely induced in these states, respectively, compared to baseline (Supplementary Figures 4C,D, **Supplementary Table 7**)  Click here for additional data file

Genes (51): ACSL1, ADA, ANXA5, AQP9, CCL20, CCL3, CCL3L3, CCL4, CCL4L1, CCL4L2, CD59, CSF3, CXCL1, CXCL2, CXCL3, CXCL6, CXCL8, DNAJC3, EBI3, G0S2, GNG11, GPR84, HAS1, HLA-E, HNMT, IDO1, IL10, IL1A, IL1B, IL1RN, IL24, IL2RA, IL6, ITGB1, ITGB8, KTN1, LYN, MAP3K4, MARCKS, PID1, PLIN2, PTGS2, RAC2, SAT1, SDC2, SELENOS, SERPINB7, TNFAIP6, TNIP1, TXN, WTAP
Column: Table_7.XLSX-LPS_3_Genes-CCL3L1
Caption: 47 genes uniquely induced in these states, respectively, compared to baseline (Supplementary Figures 4C,D, **Supplementary Table 7**)  Click here for additional data file

Genes (216): ACP5, ACSL1, AIF1, ANXA1, APRT, AQP9, ATP13A3, ATP5MC2, BASP1, BCL2A1, BLVRB, C1orf122, CALM2, CCL2, CCL20, CCL3, CCL3L1, CCL3L3, CCL4, CCL4L2, CCL7, CCL8, CD14, CD300E, CD36, CD44, CD48, CD59, CD63, CD74, CD82, CEBPB, CLEC4E, CLEC7A, COTL1, COXFA4L3, CST3, CSTB, CTSB, CTSC, CTSL, CTSS, CXCL1, CXCL2, CXCL3, CXCL5, CXCL6, CXCL8, CYBB, CYP1B1, EBI3, EREG, FCER1G, FCN1, FGL2, FN1, FOS, FPR1, FPR3, FTH1, FUCA1, G0S2, GAPDH, GK, GLRX, GPNMB, GPR84, GPX1, GRN, GSTO1, GSTP1, H2AC18, HCK, HCST, HIF1A, HLA-DMA, HLA-DMB, HLA-DPA1, HLA-DPB1, HLA-DQA1, HLA-DQB1, HLA-DRA, HLA-DRB1, HLA-DRB5, HMOX1, IDO1, IER2, IER3, IL1B, IL1RN, IL24, IL6, IL7R, ITGB8, ITM2B, JAML, KYNU, LGALS1, LGMN, LILRA3, LILRB1, LST1, LY86, LYN, LYZ, MAP1LC3A, MARCKS, MARCO, MCEMP1, METTL9, MMP14, MMP9, MNDA, MPEG1, MS4A6A, MT1E, MT1F, MT1G, MT1H, MT1M, MT1X, MT2A, MUCL1, MXD1, MYL12A, NAMPT, NBEAL1, NDUFB2, NFKBIA, NFXL1, NINJ1, NKG7, PDE4DIP, PFDN5, PFKFB3, PILRA, PLAC8, PLAUR, PLP2, POLR2L, PPBP, PSAP, PTGES, PTGS2, PTMA, PYCARD, RAB13, RETN, RNASE1, RNASE6, RPL10A, RPL12, RPL13, RPL17, RPL18A, RPL21, RPL22, RPL23A, RPL26, RPL27A, RPL32, RPL34, RPL35, RPL36A, RPL39, RPL41, RPLP1, RPLP2, RPS11, RPS12, RPS13, RPS14, RPS18, RPS2, RPS23, RPS24, RPS27, RPS8, S100A10, S100A11, S100A12, S100A4, S100A8, S100A9, SAMHD1, SAMSN1, SEC62, SERF2, SERPINA1, SERPINB2, SLC11A1, SLC25A37, SLC39A8, SLC3A2, SLC7A11, SOCS3, SOD2, SRGN, STAB1, TGFBI, TIMP1, TMSB4X, TNFAIP6, TNFRSF1B, TNIP1, TNIP3, TREM1, TXN, TYROBP, UPP1, VAMP8, VCAN, VIM, VMO1, WDR74, WTAP
Column: Table_5.XLSX-Monocyte_LPS-Unnamed_0
Caption: Anti-CD3/CD28 treatment induced CD69 protein expression on NK cells, and transcription of 74 genes (**Supplementary Table 5**)  Click here for additional data file

Genes (379): ACTB, ACTG1, ALDOA, APRT, ARPC1B, ARPC2, ARPC5L, ATOX1, ATP5F1B, ATP5F1D, ATP5F1E, ATP5MC1, ATP5MC2, ATP5MC3, ATP5ME, ATP5MF, ATP5MG, ATP5MJ, ATP5MK, ATP5PF, ATP5PO, AURKAIP1, B2M, BATF, BCL2A1, BID, BIRC3, BRK1, BST2, BTF3, C19orf53, C1QBP, CALM1, CALM2, CALR, CCL3, CCL4, CCT2, CCT3, CCT6A, CD40, CD83, CFL1, CFLAR, CHCHD2, CLIC1, CMSS1, COPE, CORO1A, COX17, COX5A, COX5B, COX6A1, COX6B1, COX6C, COX7A2, COX7B, COX7C, COX8A, COXFA4, CSTB, CXCL10, CXCL9, CYCS, DAD1, DBI, DCTPP1, DDX18, DDX21, DDX39A, DDX5, DNAJA1, DYNLL1, EAF2, EDF1, EEF1A1, EEF1B2, EIF1, EIF1AX, EIF2S2, EIF3J, EIF3K, EIF4A1, EIF5A, EIF5AL1, EIF5B, EIF6, ELOB, ELOC, EMP3, ENO1, ERH, FABP5, FAU, FBL, FDPS, FKBP2, FTL, GADD45B, GADD45GIP1, GAPDH, GBP1, GBP4, GSTP1, H2AZ1, H3-3B, HINT1, HLA-A, HLA-B, HLA-C, HLA-DQA1, HLA-DRA, HLA-DRB1, HMGN1, HMGN2, HNRNPA1, HNRNPA2B1, HNRNPC, HNRNPDL, HNRNPK, HNRNPM, HNRNPU, HSP90AA1, HSP90AB1, HSP90B1, HSPA5, HSPA8, HSPD1, HSPE1, IMPDH2, IRF1, ISG20, JUNB, LAP3, LCP1, LDHA, LDHB, LSM3, LSM7, MANF, METAP2, MICOS10, MICOS13, MIF, MRPL12, MRPL14, MRPL20, MRPL23, MRPL52, MS4A1, MT-ATP6, MT-CO3, MT-ND1, MT-ND2, MT-ND4, MT-ND5, MYL12A, MYL6, NACA, NBEAL1, NDUFA1, NDUFA11, NDUFA13, NDUFA2, NDUFA3, NDUFA6, NDUFAB1, NDUFB2, NDUFB7, NDUFB9, NDUFS5, NDUFS6, NEDD8, NFKBIA, NHP2, NME1, NME1-NME2, NMT1, NOP10, NOP56, NPM1, NUCLEOLIN, NUDC, OAZ1, OST4, PA2G4, PABPC1, PARK7, PCBP1, PDIA3, PDIA6, PFDN2, PFN1, PGAM1, PGK1, PHB1, PKM, POLR2I, POLR2L, POMP, PPA1, PPIA, PPIB, PRDX1, PRELID1, PRMT1, PSMA1, PSMA3, PSMA4, PSMA5, PSMA7, PSMB1, PSMB10, PSMB2, PSMB3, PSMB5, PSMB6, PSMB8, PSMB9, PSMC3, PSMD7, PSMD8, PSME1, PSME2, PTMA, RACK1, RAN, RANBP1, RBM3, RBM8A, RBX1, ROMO1, RPL10, RPL10A, RPL11, RPL12, RPL13, RPL13A, RPL14, RPL15, RPL17, RPL18, RPL18A, RPL19, RPL21, RPL22, RPL22L1, RPL23, RPL23A, RPL24, RPL26, RPL27, RPL27A, RPL28, RPL29, RPL3, RPL31, RPL32, RPL35, RPL35A, RPL36, RPL36A, RPL36AL, RPL37, RPL37A, RPL38, RPL39, RPL4, RPL41, RPL5, RPL6, RPL7, RPL7A, RPL8, RPL9, RPLP0, RPLP1, RPLP2, RPS10, RPS11, RPS12, RPS13, RPS14, RPS15, RPS15A, RPS16, RPS18, RPS19, RPS2, RPS20, RPS21, RPS23, RPS24, RPS25, RPS26, RPS27A, RPS28, RPS29, RPS3, RPS3A, RPS4X, RPS5, RPS6, RPS7, RPS8, RPS9, RPSA, RPSA2, RSL1D1, SAP18, SDF2L1, SEC11C, SEC61B, SEC61G, SERBP1, SERF2, SET, SLC25A3, SLC25A5, SLC25A6, SLIRP, SNRPB, SNRPB2, SNRPD1, SNRPD2, SNRPE, SNRPF, SNRPG, SNU13, SOCS1, SOD1, SOD2, SRI, SRM, SRP14, SRRM1, SRSF2, SRSF3, SRSF7, SRSF9, SSBP1, SSR4, ST13, SUB1, SUMO2, SYNGR2, TALDO1, TBCA, TIMM13, TMA7, TMBIM6, TMEM258, TMSB10, TMSB4X, TOMM5, TPI1, TPM3, TRMT112, TUBA1B, TUBB, TXN, TYMP, U2AF1, UBA52, UBALD2, UBB, UBE2D3, UBE2L3, UBL5, UQCR10, UQCRH, UQCRQ, VDAC1, VIM, WARS1, WDR43, YBX1, YWHAB, YWHAE
Column: Table_5.XLSX-Bcell_AntiCD3-Unnamed_0
Caption: Anti-CD3/CD28 treatment induced CD69 protein expression on NK cells, and transcription of 74 genes (**Supplementary Table 5**)  Click here for additional data file

Genes (73): ACTB, ACTG1, ATP5F1E, B2M, BST2, CALR, CCL3, CCL3L1, CCL4, CCL4L2, CD48, CEBPB, CFL1, COX17, COX7A2, CSF2, EIF1, EIF4A1, FCER1G, FKBP2, GBP1, GNLY, GZMA, GZMB, HLA-A, HLA-B, HLA-C, HOPX, HSP90AA1, HSP90AB1, HSPA5, IFI6, IFIT3, IFITM1, IFNG, IL32, ISG15, ISG20, LTB, LY6E, MANF, MIF, MT2A, MYL12A, MYL6, NDUFB2, NFKBIA, NKG7, PDIA3, PFN1, POLR2L, POMP, PPIB, PRF1, PSMB9, PSME1, PSME2, RNF213, RPL36AL, SDF2L1, SEC61B, SEC61G, SELENOK, SRGN, SSR4, TMSB10, TNFRSF18, TNFSF10, TUBA1B, TYMP, UBB, XCL1, XCL2
Column: Table_5.XLSX-NK_AntiCD3-Unnamed_0
Caption: Anti-CD3/CD28 treatment induced CD69 protein expression on NK cells, and transcription of 74 genes (**Supplementary Table 5**)  Click here for additional data file

Genes (2478): A1BG, AAMP, AARSD1, AATF, ABCE1, ABCF1, ABCF2, ABI3, ABRACL, ABT1, ACADM, ACAT1, ACAT2, ACBD6, ACD, ACIN1, ACOT7, ACP1, ACTB, ACTG1, ACTL6A, ACTN4, ACTR2, ACTR3, ACYP1, ADAR, ADH5, ADI1, ADIPOR1, ADISSP, ADK, ADRM1, ADSL, ADSS2, AFG3L2, AGFG1, AHCY, AHI1, AHSA1, AIF1, AIMP1, AIMP2, AIP, AK2, AKIRIN1, AKR1A1, AKR1B1, ALDOA, ALG13, ALG3, ALG5, ALKBH2, ALYREF, AMD1, ANAPC11, ANAPC13, ANAPC15, ANAPC16, ANAPC5, ANKRD11, ANKRD39, ANP32A, ANP32B, ANP32E, ANTKMT, ANXA11, ANXA2, ANXA7, AP2B1, AP2M1, AP2S1, AP3S1, APEX1, APH1A, APOBEC3C, APOBEC3G, APOL2, APRT, ARCN1, ARF1, ARF4, ARF5, ARF6, ARGLU1, ARHGDIA, ARHGDIB, ARID5A, ARIH2, ARL1, ARL14EP, ARL2, ARL5A, ARL6IP4, ARL6IP5, ARLN, ARMC10, ARMH1, ARPC1B, ARPC2, ARPC3, ARPC4, ARPC5, ARPC5L, ARPP19, ASCC3, ASNSD1, ASXL1, ATAD2, ATAD3A, ATAD3B, ATAD5, ATF4, ATG101, ATG12, ATG3, ATIC, ATOX1, ATP1A1, ATP1B3, ATP5F1A, ATP5F1B, ATP5F1C, ATP5F1D, ATP5F1E, ATP5IF1, ATP5MC1, ATP5MC2, ATP5MC3, ATP5ME, ATP5MF, ATP5MG, ATP5MJ, ATP5MK, ATP5PB, ATP5PD, ATP5PF, ATP5PO, ATP6V0B, ATP6V0E1, ATP6V1E1, ATP6V1F, ATP6V1G1, ATRAID, ATRX, ATXN10, AUP1, AURKAIP1, B2M, BABAM1, BACC1, BAG1, BANF1, BATF, BATF3, BAX, BAZ1A, BAZ1B, BBLN, BCAP31, BCAS2, BCCIP, BCL2A1, BCL2L1, BCL2L12, BCL7C, BCLAF1, BDP1, BEST1, BEX2, BLOC1S1, BLOC1S2, BLOC1S4, BLVRA, BMS1, BOLA2B, BOLA3, BRD2, BRD4, BRD7, BRD9, BRIX1, BRK1, BRMS1, BSG, BST2, BTF3, BTF3L4, BTG3, BUB3, BUD23, BUD31, BYSL, BZW1, BZW2, C11orf58, C12orf43, C12orf57, C14orf119, C15orf40, C19orf53, C1D, C1QBP, C1orf122, C1orf174, C1orf35, C1orf52, C1orf56, C8orf33, C9orf78, CACYBP, CALM1, CALM2, CALM3, CALR, CAMLG, CAMTA1, CANX, CAP1, CAPNS1, CAPRIN1, CAPZA1, CAPZA2, CAPZB, CARD19, CAST, CBR1, CBX1, CBX3, CBX5, CBX6, CCAR1, CCDC12, CCDC124, CCDC137, CCDC167, CCDC25, CCDC47, CCDC59, CCDC85B, CCDC86, CCL2, CCL22, CCL3, CCL4, CCNC, CCND2, CCND3, CCNI, CCNK, CCR7, CCT2, CCT3, CCT4, CCT5, CCT6A, CCT7, CCT8, CD164, CD2, CD247, CD27, CD28, CD2BP2, CD320, CD37, CD3D, CD3E, CD3G, CD44, CD47, CD48, CD52, CD53, CD55, CD6, CD63, CD69, CD7, CD74, CD81, CD82, CD8A, CD8B, CD99, CDC123, CDC26, CDC37, CDC42, CDC42SE1, CDC42SE2, CDC45, CDC5L, CDCA4, CDCA7L, CDK11A, CDK11B, CDK12, CDK2AP2, CDK4, CDK6, CDKN2D, CDT1, CDV3, CEBPB, CEBPZ, CENPH, CENPK, CENPM, CENPN, CENPU, CENPV, CENPW, CETN3, CFAP20, CFAP298, CFAP97, CFDP1, CFL1, CFLAR, CHAC2, CHAF1A, CHCHD1, CHCHD10, CHCHD2, CHCHD3, CHCHD4, CHCHD5, CHCHD7, CHD1, CHD3, CHD4, CHEK1, CHID1, CHLSN, CHMP2A, CHMP2B, CHMP4A, CHMP4B, CHMP5, CHORDC1, CHTOP, CHURC1, CIAO1, CIAO2A, CIAO2B, CIAPIN1, CIB1, CINP, CIRBP, CISD1, CISD2, CISD3, CISH, CKLF, CKS1B, CKS2, CLDND1, CLEC2D, CLIC1, CLINT1, CLNS1A, CLPP, CLSPN, CLTA, CLTB, CMC1, CMC2, CMPK1, CMSS1, CNBP, CNDP2, CNIH1, CNIH4, CNOT1, CNOT7, CNOT9, CNPY2, COA1, COA3, COA4, COA6, COA8, COMMD1, COMMD3, COMMD4, COMMD6, COMT, COMTD1, COPB1, COPE, COPRS, COPS2, COPS3, COPS4, COPS5, COPS6, COPS8, COPS9, COPZ1, CORO1A, CORO1B, COTL1, COX14, COX16, COX17, COX19, COX20, COX4I1, COX5A, COX5B, COX6A1, COX6B1, COX6C, COX7A2, COX7A2L, COX7B, COX7C, COX8A, COXFA4, CPNE1, CPSF6, CRELD2, CREM, CRIP1, CRLS1, CRTAM, CS, CSDE1, CSE1L, CSF2, CSK, CSNK1A1, CSNK2A1, CSNK2B, CSTB, CTBP1, CTCF, CTDNEP1, CTNNB1, CTNNBL1, CTPS1, CTSA, CTSB, CTSC, CUEDC2, CUTA, CWC15, CWC22, CWC27, CXCL1, CXCL8, CXCR3, CYB5A, CYB5B, CYBA, CYBC1, CYC1, CYCS, CYFIP2, CYRIB, CYTIP, DAD1, DAP3, DARS1, DAZAP1, DAZAP2, DBF4, DBI, DBNL, DCAF13, DCTD, DCTN3, DCTN6, DCTPP1, DCUN1D5, DCXR, DDA1, DDB1, DDIT4, DDOST, DDRGK1, DDT, DDX1, DDX10, DDX18, DDX21, DDX24, DDX27, DDX39A, DDX3X, DDX46, DDX49, DDX5, DDX50, DDX52, DDX54, DDX55, DDX56, DEK, DENND2D, DENR, DERL1, DERL2, DESI1, DFFA, DGUOK, DHFR, DHPS, DHX15, DHX30, DHX36, DHX9, DIAPH1, DIMT1, DIS3, DKC1, DLD, DMAC1, DNAJA1, DNAJA2, DNAJA3, DNAJB1, DNAJB11, DNAJB6, DNAJC15, DNAJC19, DNAJC2, DNAJC21, DNAJC7, DNAJC8, DNAJC9, DNLZ, DNMT1, DNPEP, DNPH1, DNTTIP2, DOHH, DPH3, DPM1, DPM2, DPP7, DPY30, DRAP1, DRG1, DSTN, DTD1, DTYMK, DUS1L, DUSP2, DUSP23, DUSP4, DUT, DYNC1I2, DYNC1LI1, DYNLL1, DYNLL2, DYNLRB1, DYNLT1, E2F4, EBNA1BP2, EBP, EBPL, ECH1, ECHDC1, ECHS1, EDF1, EED, EEF1A1, EEF1B2, EEF1D, EEF1E1, EEF1G, EEF2, EEF2KMT, EFHD2, EFTUD2, EI24, EID1, EIF1, EIF1AX, EIF1AY, EIF1B, EIF2A, EIF2B1, EIF2B3, EIF2B4, EIF2B5, EIF2S1, EIF2S2, EIF2S3, EIF3A, EIF3B, EIF3D, EIF3E, EIF3F, EIF3G, EIF3H, EIF3I, EIF3J, EIF3K, EIF3L, EIF3M, EIF4A1, EIF4A2, EIF4A3, EIF4B, EIF4E, EIF4E2, EIF4EBP1, EIF4G1, EIF4G2, EIF4H, EIF5, EIF5A, EIF5AL1, EIF5B, EIF6, ELAVL1, ELOA, ELOB, ELOC, ELOF1, ELOVL1, ELP5, EMC3, EMC4, EMC6, EMC7, EMC8, EMD, EMG1, EMP3, ENO1, ENOPH1, ENSA, ENY2, EPRS1, ERCC1, ERG28, ERGIC2, ERGIC3, ERH, ERI3, ERICH1, ERP29, ESD, ESF1, ETF1, ETFA, ETFB, ETHE1, ETS1, EWSR1, EXOC2, EXOC3, EXOSC1, EXOSC2, EXOSC3, EXOSC4, EXOSC5, EXOSC7, EXOSC8, EXOSC9, EZH2, EZR, FAAP20, FABP5, FAM107B, FAM133B, FAM162A, FAM174C, FAM177A1, FAM204A, FAM216A, FAM241A, FAM32A, FAM50A, FARSA, FARSB, FASTKD4, FAU, FBL, FBXO6, FCER1G, FDFT1, FDPS, FDX1, FEN1, FERMT3, FH, FIBP, FIP1L1, FIS1, FKBP11, FKBP1A, FKBP2, FKBP3, FKBP4, FKBP5, FKBP8, FLAD1, FLNA, FMC1-LUC7L2, FNBP1, FOXP1, FRG1, FSAF1, FTH1, FTL, FTSJ1, FTSJ3, FUBP1, FUNDC2, FUOM, FUS, FXN, FXR1, FXYD5, FYN, FYRD1, G3BP1, G3BP2, G6PD, GABARAP, GABARAPL2, GADD45B, GADD45GIP1, GAMT, GAPDH, GAR1, GART, GATD3, GBP1, GBP2, GBP4, GBP5, GCSH, GDI2, GEMIN6, GEMIN7, GET3, GFER, GFUS, GGCT, GHITM, GIMAP5, GINS2, GLO1, GLOD4, GLRX2, GLRX3, GLRX5, GMFG, GMNN, GMPS, GNAI2, GNAS, GNB1, GNB2, GNG5, GNG8, GNL1, GNL2, GNL3, GNLY, GNPDA1, GORASP2, GOSR2, GOT2, GPAA1, GPATCH4, GPI, GPN3, GPR171, GPS1, GPS2, GPX1, GPX4, GRB2, GRHPR, GRPEL1, GRSF1, GRWD1, GSPT1, GSTK1, GSTO1, GSTP1, GTF2A2, GTF2E2, GTF2F1, GTF2F2, GTF2H2, GTF2H2C, GTF2H5, GTF2I, GTF3A, GTF3C6, GTPBP4, GTPBP6, GUK1, GYPC, GZMB, GZMH, GZMM, H2AZ1, H2AZ2, H3-3A, H3-3B, H4C3, HACD3, HADHA, HARS1, HAT1, HAUS1, HAX1, HCLS1, HCST, HDAC1, HDAC2, HDDC2, HDDC3, HDGF, HDHD5, HELLS, HERPUD1, HIF1A, HIGD1A, HIGD2A, HIKESHI, HINT1, HINT2, HIRIP3, HLA-A, HLA-B, HLA-C, HLA-DPA1, HLA-DRA, HLA-DRB1, HLA-E, HLA-F, HLA-G, HM13, HMBS, HMGA1, HMGB1, HMGB2, HMGN1, HMGN2, HMGN3, HMGXB4, HMOX2, HNRNPA0, HNRNPA1, HNRNPA1L2, HNRNPA2B1, HNRNPA3, HNRNPAB, HNRNPC, HNRNPD, HNRNPDL, HNRNPF, HNRNPH1, HNRNPH3, HNRNPK, HNRNPL, HNRNPM, HNRNPR, HNRNPU, HNRNPUL1, HP1BP3, HPF1, HPRT1, HRAS, HSBP1, HSD17B10, HSP90AA1, HSP90AB1, HSP90B1, HSPA14, HSPA4, HSPA5, HSPA8, HSPA9, HSPB1, HSPBP1, HSPD1, HSPE1, HSPH1, HTATSF1, HUWE1, HYPK, IAH1, IARS1, ICAM2, IDH2, IDH3A, IDH3B, IDH3G, IDI1, IER2, IER3, IFI16, IFI27L2, IFI35, IFI6, IFITM1, IFITM2, IFITM3, IFNG, IFRD2, IFT25, IFT57, IK, IL1B, IL2, IL27RA, IL2RA, IL2RG, IL32, ILF2, ILF3, ILKAP, IMMP1L, IMMT, IMP3, IMP4, IMPDH2, INO80C, INTS11, IPO5, IPO7, IQGAP1, IRF1, IRF4, IRF8, ISCA1, ISCA2, ISCU, ISG15, ISG20, ISOC2, IST1, ISY1, ITGAE, ITGB1BP1, ITGB2, ITGB3BP, ITPA, JAGN1, JAML, JOSD2, JPT1, JTB, JUNB, JUND, KARS1, KCNAB2, KDELR1, KDELR2, KGD4, KHDRBS1, KHSRP, KIAA1143, KIF2A, KIF5B, KNOP1, KPNA2, KPNA3, KPNB1, KRR1, KRT10, KRTCAP2, KTN1, KXD1, LAG3, LAGE3, LAMP1, LAMTOR1, LAMTOR2, LAMTOR4, LAMTOR5, LAP3, LAPTM5, LARP1, LARP4, LARP7, LARS1, LAT, LCK, LCP1, LCP2, LDHA, LDHB, LEPROTL1, LETM1, LGALS1, LIF, LIMD2, LITAF, LLPH, LMAN1, LMAN2, LONP1, LPXN, LRPAP1, LRPPRC, LRR1, LRRC59, LRRC75A, LRRFIP1, LSM1, LSM10, LSM12, LSM2, LSM3, LSM4, LSM5, LSM6, LSM7, LSP1, LTA, LTA4H, LTAP1, LTB, LTV1, LUC7L3, LY6E, LYAR, LYPLA1, LYPLA2, LYRM2, LYRM4, LYST, LYZ, M6PR, MACROH2A1, MAD2L1, MAD2L2, MAF1, MAGOH, MAGOHB, MAK16, MALSU1, MANF, MAP1LC3B, MAP2K2, MAP2K3, MAP7D3, MAPK1IP1L, MAPKAPK3, MAPRE1, MAT2A, MATK, MATR3, MAX, MAZ, MBNL1, MCM10, MCM2, MCM3, MCM4, MCM5, MCM6, MCM7, MCMBP, MCRIP2, MCTS1, MCUB, MCUR1, MDH1, MDH2, ME2, MEA1, MEAF6, MECP2, MED10, MED28, MED30, MED4, MESD, METAP1, METAP2, METRN, METTL1, METTL21A, METTL26, METTL5, METTL9, MFAP1, MFF, MFNG, MGMT, MGST3, MICOS10, MICOS13, MIEN1, MIER1, MIF, MITD1, MIX23, MKKS, MLEC, MLF2, MLST8, MLX, MMAB, MMADHC, MNAT1, MOB1A, MOB4, MORF4L1, MORF4L2, MPC1, MPC2, MPDU1, MPG, MPHOSPH10, MPHOSPH6, MPHOSPH8, MPLKIP, MPV17L2, MRM2, MRPL1, MRPL10, MRPL11, MRPL12, MRPL13, MRPL14, MRPL15, MRPL16, MRPL17, MRPL18, MRPL19, MRPL2, MRPL20, MRPL21, MRPL22, MRPL23, MRPL24, MRPL27, MRPL28, MRPL3, MRPL32, MRPL33, MRPL34, MRPL35, MRPL36, MRPL37, MRPL38, MRPL39, MRPL4, MRPL40, MRPL41, MRPL42, MRPL43, MRPL44, MRPL46, MRPL47, MRPL48, MRPL50, MRPL51, MRPL52, MRPL53, MRPL54, MRPL55, MRPL57, MRPL58, MRPL9, MRPS10, MRPS11, MRPS12, MRPS14, MRPS15, MRPS16, MRPS18A, MRPS18B, MRPS18C, MRPS2, MRPS21, MRPS22, MRPS23, MRPS24, MRPS25, MRPS26, MRPS28, MRPS30, MRPS31, MRPS33, MRPS34, MRPS35, MRPS5, MRPS6, MRPS7, MRPS9, MRTO4, MSH6, MSN, MT-ATP6, MT-ATP8, MT-CO1, MT-CO2, MT-CO3, MT-CYB, MT-ND1, MT-ND2, MT-ND3, MT-ND4, MT-ND4L, MT-ND5, MT-ND6, MT1X, MT2A, MTCH1, MTCH2, MTDH, MTFP1, MTHFD1L, MTHFD2, MTIF2, MTIF3, MTLN, MTPN, MTREX, MTX1, MTX2, MX1, MYC, MYCBP, MYCBP2, MYDGF, MYG1, MYH9, MYL12A, MYL12B, MYL6, MZT1, MZT2A, MZT2B, NAA10, NAA15, NAA20, NAA38, NAA50, NABP2, NACA, NAE1, NAGK, NAMPT, NANS, NAP1L1, NAP1L4, NAPA, NARF, NARS1, NASP, NAT10, NAXE, NBEAL1, NBN, NCBP2, NCBP2AS2, NCLN, NCOR1, NDFIP1, NDFIP2, NDUFA1, NDUFA10, NDUFA11, NDUFA12, NDUFA13, NDUFA2, NDUFA3, NDUFA5, NDUFA6, NDUFA8, NDUFA9, NDUFAB1, NDUFAF2, NDUFAF3, NDUFAF4, NDUFAF6, NDUFAF8, NDUFB1, NDUFB10, NDUFB11, NDUFB2, NDUFB3, NDUFB4, NDUFB5, NDUFB6, NDUFB7, NDUFB9, NDUFC1, NDUFC2, NDUFS2, NDUFS3, NDUFS4, NDUFS5, NDUFS6, NDUFS7, NDUFS8, NDUFV1, NDUFV2, NDUFV3, NEDD8, NELFCD, NELFE, NENF, NFE2L2, NFKB1, NFKBIA, NFKBIB, NFU1, NGDN, NHERF1, NHP2, NICOL1, NIFK, NINJ1, NIP7, NIPA2, NIT2, NKG7, NME1, NME1-NME2, NME2, NMI, NMT1, NOAZFP, NOB1, NOC2L, NOC3L, NOC4L, NOL10, NOL11, NOL12, NOL7, NOL8, NOLC1, NONO, NOP10, NOP14, NOP16, NOP2, NOP53, NOP56, NOP58, NOPCHAP1, NOSIP, NPC2, NPM1, NPM3, NPW, NR2C2AP, NRBP1, NSA2, NSD3, NSFL1C, NSMCE1, NSMCE4A, NSRP1, NSUN5, NT5C, NT5C3B, NTMT1, NUBP1, NUBP2, NUCKS1, NUCLEOLIN, NUDC, NUDCD1, NUDCD2, NUDT1, NUDT21, NUDT22, NUDT3, NUDT4, NUDT5, NUP37, NUP62, NUP85, NUP88, NUP93, NUTF2, NXT1, OAZ1, OCIAD1, OCIAD2, ODC1, OLA1, ORAI1, ORC6, ORMDL1, ORMDL2, OSBPL8, OSGEP, OST4, OSTC, OTUB1, OXA1L, OXCT1, P4HB, PA2G4, PABPC1, PABPC4, PABPN1, PAFAH1B1, PAFAH1B3, PAICS, PAIP1, PAIP2, PAK1IP1, PAK2, PAM16, PAPOLA, PARK7, PARL, PARP1, PAXX, PBDC1, PCBP1, PCBP2, PCLAF, PCMT1, PCNA, PCNP, PDAP1, PDCD10, PDCD11, PDCD2, PDCD2L, PDCD5, PDCD6, PDCL3, PDHA1, PDHB, PDIA3, PDIA4, PDIA6, PDXK, PEBP1, PEF1, PELP1, PES1, PET100, PET117, PFDN1, PFDN2, PFDN4, PFDN5, PFDN6, PFKP, PFN1, PGAM1, PGD, PGK1, PGLS, PGP, PHAX, PHB1, PHB2, PHF11, PHF14, PHF19, PHF20L1, PHF5A, PHF6, PHPT1, PIH1D1, PIM1, PIM2, PIM3, PIN1, PIN4, PINX1, PITHD1, PITPNB, PKM, PLEKHB2, PLEKHJ1, PLGRKT, PLP2, PLRG1, PLSCR1, PMAIP1, PMF1, PMPCA, PMPCB, PMVK, PNISR, PNN, PNO1, PNP, PNPT1, POLD2, POLDIP2, POLE3, POLE4, POLR1C, POLR1D, POLR1F, POLR1G, POLR1H, POLR2A, POLR2C, POLR2D, POLR2E, POLR2F, POLR2G, POLR2H, POLR2I, POLR2J, POLR2K, POLR2L, POLR3D, POLR3H, POLR3K, POMP, POP4, POP5, POP7, PPA1, PPA2, PPAN, PPDPF, PPHLN1, PPIA, PPIB, PPID, PPIE, PPIF, PPIG, PPIH, PPIL1, PPM1G, PPP1CA, PPP1CB, PPP1CC, PPP1R11, PPP1R12A, PPP1R14B, PPP1R2, PPP1R7, PPP2CA, PPP2R1A, PPP2R3C, PPP2R5C, PPP4C, PPP4R2, PPP5C, PPT1, PQBP1, PRDX1, PRDX2, PRDX3, PRDX4, PRDX5, PRDX6, PRELID1, PRELID3B, PRICKLE4, PRIM1, PRKAR1B, PRKDC, PRMT1, PRMT5, PRP4K, PRPF19, PRPF31, PRPF38A, PRPF38B, PRPF40A, PRPF6, PRPF8, PRPS1, PRPS2, PRR13, PRR7, PRRC2C, PSAP, PSENEN, PSIP1, PSMA1, PSMA3, PSMA4, PSMA5, PSMA6, PSMA7, PSMB1, PSMB10, PSMB2, PSMB3, PSMB4, PSMB5, PSMB6, PSMB7, PSMB8, PSMB9, PSMC1, PSMC2, PSMC3, PSMC3IP, PSMC4, PSMC5, PSMC6, PSMD1, PSMD11, PSMD12, PSMD13, PSMD14, PSMD2, PSMD3, PSMD4, PSMD6, PSMD7, PSMD8, PSMD9, PSME1, PSME2, PSME3, PSME3IP1, PSMF1, PSMG1, PSMG2, PSMG3, PSMG4, PTBP1, PTCH2, PTGES2, PTGES3, PTMA, PTP4A2, PTPMT1, PTPN1, PTPN2, PTPN6, PTPN7, PTPRC, PTPRCAP, PTPRE, PTRH1, PTRH2, PTRHD1, PTS, PUF60, PUM3, PWP1, PYCR1, PYCR2, PYURF, QDPR, QTRT1, RAB10, RAB11A, RAB18, RAB1A, RAB1B, RAB27A, RAB2A, RAB5C, RAB5IF, RAB7A, RAB8A, RABAC1, RABEP1, RABEPK, RABGGTB, RABL6, RAC1, RAC2, RACK1, RAD1, RAD21, RAD23A, RAD23B, RAD51C, RAE1, RALA, RALBP1, RALY, RAMAC, RAN, RANBP1, RANGRF, RAP1A, RAP1B, RARS1, RASSF5, RBBP4, RBBP7, RBCK1, RBFA, RBIS, RBM17, RBM19, RBM25, RBM26, RBM27, RBM28, RBM3, RBM38, RBM39, RBM42, RBM8A, RBMX, RBPJ, RBX1, RCC1, RDX, REEP5, REL, RELB, RER1, REX1BD, REXO2, REXO4, RFC1, RFC2, RFC3, RFC4, RFXANK, RGCC, RGS10, RGS16, RHEB, RHOA, RHOF, RHOG, RHOH, RIF1, RILPL2, RIOK1, RLIG1, RNASEH1, RNASEH2A, RNASEH2B, RNASEH2C, RNASEK, RNASET2, RNF114, RNF126, RNF145, RNF181, RNF187, RNF19A, RNF213, RNF216, RNF220, RNF5, RNF7, RNH1, RNMT, RNPS1, ROMO1, RPA2, RPA3, RPAIN, RPAP3, RPF1, RPF2, RPIA, RPL10, RPL10A, RPL11, RPL12, RPL13, RPL13A, RPL14, RPL15, RPL17, RPL18, RPL18A, RPL19, RPL21, RPL22, RPL22L1, RPL23, RPL23A, RPL24, RPL26, RPL26L1, RPL27, RPL27A, RPL28, RPL29, RPL3, RPL30, RPL31, RPL32, RPL34, RPL35, RPL35A, RPL36, RPL36A, RPL36AL, RPL37, RPL37A, RPL38, RPL39, RPL39L, RPL4, RPL41, RPL5, RPL6, RPL7, RPL7A, RPL7L1, RPL8, RPL9, RPLP0, RPLP1, RPLP2, RPN1, RPN2, RPP21, RPP30, RPP38, RPP40, RPS10, RPS11, RPS12, RPS13, RPS14, RPS15, RPS15A, RPS16, RPS17, RPS18, RPS19, RPS19BP1, RPS2, RPS20, RPS21, RPS23, RPS24, RPS25, RPS26, RPS27, RPS27A, RPS27L, RPS28, RPS29, RPS3, RPS3A, RPS4X, RPS4Y1, RPS5, RPS6, RPS6KB2, RPS7, RPS8, RPS9, RPSA, RPSA2, RPUSD3, RRM1, RRP1, RRP15, RRP1B, RRP36, RRP7A, RRP9, RRS1, RSBN1L, RSL1D1, RSL24D1, RSRC1, RSRC2, RTCB, RTF1, RTF2, RTN4, RTRAF, RUNX3, RUVBL1, RUVBL2, RWDD1, RWDD4, S100A10, S100A11, S100A4, S100A6, S100A8, S100A9, SAE1, SAFB, SAFB2, SAMM50, SAMSN1, SAP18, SAP30BP, SAR1A, SARAF, SAT1, SATB1, SBDS, SCAF11, SCAMP3, SCAND1, SCNM1, SCO2, SCP2, SDAD1, SDF2L1, SDF4, SDHAF2, SDHAF3, SDHB, SDHC, SDHD, SEC11A, SEC11C, SEC13, SEC61A1, SEC61B, SEC61G, SEC62, SEC63, SEH1L, SELENOH, SELENOK, SELENOS, SELENOT, SELENOW, SEPHS2, SERBP1, SERF2, SERP1, SERPINB1, SERPINB6, SET, SF1, SF3A1, SF3A3, SF3B1, SF3B2, SF3B4, SF3B5, SF3B6, SFPQ, SFT2D1, SFXN1, SFXN4, SH2D2A, SH3BGRL3, SH3GLB1, SHMT2, SIAH2, SIGMAR1, SINHCAF, SIVA1, SKA2, SKIC8, SKP1, SLA, SLBP, SLC1A5, SLC25A11, SLC25A19, SLC25A3, SLC25A33, SLC25A39, SLC25A5, SLC25A6, SLC27A5, SLC29A1, SLC35B1, SLC38A1, SLC38A5, SLC39A3, SLC39A4, SLC3A2, SLC43A3, SLC50A1, SLC7A5, SLIRP, SLTM, SLX9, SMAP2, SMARCA4, SMARCA5, SMARCB1, SMARCC1, SMARCD1, SMARCE1, SMC1A, SMC2, SMC3, SMC4, SMC5, SMCHD1, SMDT1, SMIM11, SMIM12, SMIM15, SMIM26, SMIM30, SMIM7, SMS, SMU1, SNAPC5, SNAPIN, SNF8, SNRNP200, SNRNP25, SNRNP27, SNRNP40, SNRNP70, SNRPA, SNRPA1, SNRPB, SNRPB2, SNRPC, SNRPD1, SNRPD2, SNRPD3, SNRPE, SNRPF, SNRPG, SNU13, SNW1, SNX17, SNX3, SNX5, SNX6, SOCS1, SOD1, SOD2, SON, SP100, SP110, SPAG7, SPCS1, SPCS2, SPCS3, SPG21, SPOUT1, SPRY1, SPTSSA, SQSTM1, SRA1, SREK1, SREK1IP1, SRFBP1, SRGN, SRI, SRM, SRP14, SRP19, SRP54, SRP68, SRP72, SRP9, SRPK1, SRPRA, SRPRB, SRRM1, SRRM2, SRRT, SRSF1, SRSF10, SRSF11, SRSF2, SRSF3, SRSF4, SRSF5, SRSF6, SRSF7, SRSF9, SS18L2, SSB, SSBP1, SSBP4, SSNA1, SSR1, SSR2, SSR3, SSR4, SSRP1, SSU72, ST13, STAG2, STARD7, STAT1, STAT3, STAU1, STIP1, STK17B, STK4, STMN1, STMP1, STOML2, STRAP, STUB1, STX8, SUB1, SUCLG1, SUGT1, SUMO1, SUMO2, SUMO3, SUPT16H, SUPT4H1, SUPT5H, SURF2, SURF4, SURF6, SUZ12, SVIP, SYAP1, SYF2, SYNCRIP, SYNGR2, SZRD1, TAF10, TAF11, TAF12, TAF15, TAF1D, TAF7, TAF9, TAGLN2, TALDO1, TAOK3, TAP1, TAPBP, TARDBP, TARS1, TATDN1, TAX1BP1, TBCA, TBCB, TBL3, TBX21, TCEA1, TCEAL8, TCERG1, TCF25, TCOF1, TCP1, TDG, TECR, TERF2IP, TEX30, TFAM, TFDP1, TFRC, TGFB1, TGOLN2, TGS1, THAP7, THOC2, THOC3, THOC6, THOC7, THRAP3, THUMPD1, THUMPD3, THYN1, TIAL1, TIMCC, TIMM10, TIMM13, TIMM17A, TIMM17B, TIMM22, TIMM23, TIMM44, TIMM50, TIMM8A, TIMM8B, TIMM9, TIMMDC1, TIPIN, TIPRL, TK1, TKT, TLE5, TLN1, TM2D3, TMA16, TMA7, TMBIM4, TMBIM6, TMCO1, TMED10, TMED2, TMED3, TMED4, TMED9, TMEM106C, TMEM109, TMEM11, TMEM123, TMEM126A, TMEM126B, TMEM141, TMEM147, TMEM14B, TMEM14C, TMEM160, TMEM165, TMEM167A, TMEM179B, TMEM18, TMEM183A, TMEM205, TMEM208, TMEM230, TMEM243, TMEM256, TMEM258, TMEM33, TMEM50A, TMEM59, TMEM70, TMEM97, TMEM9B, TMPO, TMSB10, TMSB4X, TMUB1, TMX1, TMX2, TNF, TNFAIP3, TNFAIP8, TNFRSF18, TNFRSF1B, TNFRSF25, TNFRSF4, TNFRSF9, TNFSF14, TNIP2, TOMM20, TOMM22, TOMM40, TOMM5, TOMM7, TOP1, TOR1A, TOX4, TPI1, TPM3, TPM4, TPR, TPRKB, TPT1, TRA2A, TRA2B, TRABD, TRAF1, TRAP1, TRAPPC1, TRAPPC2L, TRAPPC3, TRAPPC4, TRAPPC5, TRIAP1, TRIM28, TRIR, TRMT1, TRMT10C, TRMT112, TRMT6, TRMT61A, TRUB2, TSEN15, TSFM, TSLIG1, TSLIG3A, TSN, TSPO, TSR1, TSR2, TSR3, TSSC4, TSTD1, TTC1, TTF1, TTF2, TUBA1B, TUBA1C, TUBA4A, TUBB, TUBB4B, TUBG1, TUFM, TUSC2, TWF2, TXLNG, TXN, TXN2, TXNDC12, TXNDC17, TXNDC9, TXNL1, TXNL4A, TXNRD1, TYMP, TYMS, TYROBP, TYW3, U2AF1, U2AF2, U2SURP, UBA1, UBA2, UBA52, UBALD2, UBAP2, UBAP2L, UBB, UBC, UBE2A, UBE2B, UBE2C, UBE2D2, UBE2D3, UBE2F, UBE2G2, UBE2I, UBE2J2, UBE2K, UBE2L3, UBE2L6, UBE2M, UBE2N, UBE2S, UBE2T, UBE2V1, UBE2V2, UBE3A, UBL5, UBQLN1, UBTF, UBXN1, UBXN4, UCHL3, UCHL5, UCK2, UCP2, UFC1, UFD1, UFM1, UMPS, UNG, UPF2, UPF3A, UPF3B, UQCC2, UQCC3, UQCC4, UQCC5, UQCR10, UQCRB, UQCRC1, UQCRC2, UQCRFS1, UQCRH, UQCRQ, URI1, URM1, UROD, UROS, USE1, USP1, USP10, USP14, USP16, UTP11, UTP14A, UTP18, UTP23, UTP3, UTP4, UTP6, UXT, VAMP5, VAMP8, VAPA, VASP, VBP1, VCP, VDAC1, VDAC2, VDAC3, VIM, VKORC1, VMA12, VMA21, VMP1, VPS25, VPS28, VPS29, VPS35, VRK1, VSIR, VTI1B, WARS1, WBP11, WBP4, WDR1, WDR12, WDR18, WDR3, WDR33, WDR4, WDR43, WDR46, WDR70, WDR74, WDR75, WDR77, WDR83OS, WIPF1, WTAP, XBP1, XCL1, XCL2, XPO1, XRCC5, XRCC6, XRN2, XTBD1, YAF2, YARS1, YBX1, YBX3, YDJC, YEATS4, YIF1A, YME1L1, YRDC, YTHDC1, YTHDF2, YWHAB, YWHAE, YWHAG, YWHAH, YWHAQ, YWHAZ, YY1, ZAP70, ZBED2, ZBTB32, ZC3H13, ZC3H15, ZC3H8, ZCCHC10, ZCCHC17, ZCCHC9, ZCRB1, ZDHHC12, ZFP36L1, ZFR, ZMAT2, ZNF106, ZNF207, ZNF22, ZNF326, ZNF511, ZNF581, ZNF593, ZNF622, ZNF706, ZNF90, ZNFX1, ZNG1A, ZNG1B, ZNG1E, ZNHIT1, ZNHIT3, ZNHIT6, ZNRD2, ZPR1, ZRANB2, ZWINT
Column: Table_5.XLSX-CD8T_Naive_AntiCD3-Unnamed_0
Caption: Anti-CD3/CD28 treatment induced CD69 protein expression on NK cells, and transcription of 74 genes (**Supplementary Table 5**)  Click here for additional data file

Paper: PMC8010670 (part 1 of 4)
